Paper: PMC4453441
Gene lists read by software from the paper's tables and supplementary files (Rummagene). Names were converted to human gene symbols, whatever the organism studied; row order is not kept.

Column: bjc2014513a.nxml--Pathway_component
Caption: depending on the tumour cell context, TLRs participate in a myriad of protumour responses (**Table 1**)  Alterations of innate immune pathway genes in hematologic malignanciesTLR1, TLR6TLR2MyD88IL1RAPIRAK1IRAK3IRAK4TRAF6miR-146a
Genes (6): IL1RAP, IRAK1, IRAK3, IRAK4, TLR2, TRAF6
